Source: Rummagene, which extracts columns of genes from supplementary tables. Genes are given as human symbols even where the study used another organism, and not in the table's order.

Genes (12): AURKA, BRAF, CCNB1, CCND1, CDK1, CDK2, CDK4, GSK3B, MAP2K1, PIK3CA, PIK3R1, RAF1
Column: nutrients-17-03151.nxml-Table_2-Receptor

Paper: PMC12525920
